Gene lists read by software from the paper's tables and supplementary files (Rummagene). Names were converted to human gene symbols, whatever the organism studied; row order is not kept.

Genes (6): YTHDC2, NKIRAS1, RBFOX1, MECOM, CDKN2B, RAB6B
Column: fgene-11-585029.nxml--Gene
Caption: 2015. The corresponding molecular functions and related cancer of six genes are given in **Table 4**  Top six genes and corresponding molecular functionNKIRAS1CDKN2BYTHDC2MECOMRBFOX1RAB6B

Paper: PMC7716814
